Gene lists read by software from the paper's tables and supplementary files (Rummagene). Names were converted to human gene symbols, whatever the organism studied; row order is not kept.

Genes (170): ACYP1, AIF1, AK9, ANAPC13, ANKH, AOAH, ARL16, ARL6IP4, ASF1A, ATP1B3, AVL9, B4GALT1, BAK1, BDH2, BRI3BP, C11orf21, CALR, CAMKK2, CARS1, CCDC137, CCDC88C, CCHCR1, CD151, CD52, CENPU, CENPW, CFD, CKB, CLNS1A, COA8, COG5, CORO1C, CTSW, DDT, DDX42, DDX59, DENND6B, DNAJC15, EIF2B2, ERAP2, ERN1, FADS1, FADS2, FAIM, FAM184B, FES, FHL3, FIBP, FNBP4, FRAT2, FZD6, G3BP2, GATC, GCHFR, GCK, GFPT1, GIMAP4, GINS2, GNGT2, GPX7, GSTM3, GSTM4, H2AZ2, HLA-B, HLA-C, HLA-DQA2, HLA-DRB1, HNRNPUL1, HRH2, HSD17B12, IMP3, IQCB1, ISCA2, JAZF1, KHK, KIAA0040, KLC1, KPNA4, KRTCAP3, LACC1, LAP3, LCLAT1, LIMD1, LIPA, LKAAEAR1, LOC124902694, LRPPRC, LTBP3, MAN2C1, MANBA, MAPDA, MARCHF2, MCFD2, MDM4, MICAL1, MICB, MIX23, MORF4L1, MPHOSPH9, MRPL10, MRPL21, MRPL51, MRPS34, NBEAL2, NDUFAF1, NME1, NME6, NMI, NPRL3, PABPC4, PARP1, PDS5B, PEPD, PEX6, PGPEP1, PLEKHA1, PMPCA, POLE4, RAB29, RAC1, RBL2, RBM43, RBM6, RBMS1, REEP3, RFT1, RGS14, RGS19, RNASEH2C, RPL8, RPS6, SAAL1, SAT2, SAYSD1, SCRN2, SETD9, SNRPD2, SNX16, SPATA20, SPCS1, SPNS1, SPRYD4, STMN3, TAPBP, TGFB1, TMEM126A, TMEM204, TMEM258, TMEM45B, TMEM87B, TOMM7, TPM1, TPRA1, TRMT61B, TTC38, TUFM, UBA6, UBE2D3, UBE2E2, UBE2F, USP44, VAMP5, VAMP8, VPS28, VWDE, WARS1, WASF2, YBEY, ZNF429, ZNF738
Column: 41467_2024_53621_MOESM4_ESM.xlsx-Data_S3-Unnamed_2

Genes (169): ACYP1, AIF1, AK9, ANAPC13, ANKH, AOAH, ARL16, ARL6IP4, ASF1A, ATP1B3, AVL9, B4GALT1, BAK1, BDH2, BRI3BP, C11orf21, CALR, CAMKK2, CARS1, CCDC137, CCDC88C, CCHCR1, CD151, CD52, CENPU, CENPW, CFD, CKB, CLNS1A, COA8, COG5, CORO1C, CTSW, DDT, DDX42, DDX59, DENND6B, DNAJC15, EIF2B2, ERAP2, ERN1, FADS1, FADS2, FAIM, FAM184B, FES, FHL3, FIBP, FNBP4, FRAT2, FZD6, G3BP2, GATC, GCHFR, GCK, GFPT1, GIMAP4, GINS2, GNGT2, GPX7, GSTM3, GSTM4, H2AZ2, HLA-B, HLA-C, HLA-DQA2, HLA-DRB1, HNRNPUL1, HRH2, HSD17B12, IMP3, IQCB1, ISCA2, JAZF1, KHK, KIAA0040, KLC1, KPNA4, KRTCAP3, LACC1, LAP3, LCLAT1, LIMD1, LIPA, LKAAEAR1, LRPPRC, LTBP3, MAN2C1, MANBA, MAPDA, MARCHF2, MCFD2, MDM4, MICAL1, MICB, MIX23, MORF4L1, MPHOSPH9, MRPL10, MRPL21, MRPL51, MRPS34, NBEAL2, NDUFAF1, NME1, NME6, NMI, NPRL3, PABPC4, PARP1, PDS5B, PEPD, PEX6, PGPEP1, PLEKHA1, PMPCA, POLE4, RAB29, RAC1, RBL2, RBM43, RBM6, RBMS1, REEP3, RFT1, RGS14, RGS19, RNASEH2C, RPL8, RPS6, SAAL1, SAT2, SAYSD1, SCRN2, SETD9, SNRPD2, SNX16, SPATA20, SPCS1, SPNS1, SPRYD4, STMN3, TAPBP, TGFB1, TMEM126A, TMEM204, TMEM258, TMEM45B, TMEM87B, TOMM7, TPM1, TPRA1, TRMT61B, TTC38, TUFM, UBA6, UBE2D3, UBE2E2, UBE2F, USP44, VAMP5, VAMP8, VPS28, VWDE, WARS1, WASF2, YBEY, ZNF429, ZNF738
Column: 41467_2024_53621_MOESM4_ESM.xlsx-Data_S3-Unnamed_5

Genes (140): ABHD6, AIF1, AK9, ANAPC13, ANKH, AOAH, ARL16, ASF1A, ATP1B3, AVL9, B4GALT1, BAK1, BDH2, BRI3BP, C11orf21, CAMKK2, CARS1, CCDC137, CCDC138, CCHCR1, CD151, CD52, CENPU, CENPW, COA8, COG5, CORO1C, CTSW, DDX42, DDX59, DENND6B, DNAJC15, DRC8, EIF2B2, ERAP2, ERN1, FADS1, FADS2, FAIM, FES, FHL3, FRAT2, FZD6, GATC, GCDH, GCHFR, GCK, GFPT1, GINS2, GPX7, GSTM3, GSTM4, H2AZ2, HLA-B, HLA-C, HLA-DQA2, HLA-DRB1, HNRNPUL1, HRH2, HSD17B12, IMP3, IQCB1, ISCA2, JAZF1, KHK, KLC1, KRTCAP3, LACC1, LAP3, LCLAT1, LIMD1, LIPA, MAN2C1, MANBA, MAPDA, MARCHF5, MAST2, MCFD2, MDM4, MICAL1, MICB, MPHOSPH9, MRPL10, MRPL21, MRPL51, NBEAL2, NCF1, NME1, NME6, NMI, NT5DC2, PARP1, PBRM1, PEAK1, PEX6, PGPEP1, PLEKHA1, POLE4, PPIL3, PPIP5K2, RAB29, RAC1, RBL2, RBM43, RBM6, RBMS1, RFT1, RNASEH2C, RPL8, RPS6, SAAL1, SAYSD1, SETD9, SNX16, SPATA20, SPRYD4, STMN3, TMEM126A, TMEM204, TMEM258, TMEM45B, TMEM87B, TOMM7, TPM1, TPRA1, TRMT61B, TUFM, UBE2E2, UBE2F, UBE2Z, USP44, VAMP5, VAMP8, VWDE, WARS1, YBEY, ZNF34, ZNF429, ZNF573, ZNF738
Column: 41467_2024_53621_MOESM4_ESM.xlsx-Data_S4-Unnamed_4; 41467_2024_53621_MOESM4_ESM.xlsx-Data_S4-Unnamed_5

Genes (207): ABHD6, ACYP1, ADAMTS7, AIF1, AK9, ANAPC13, ANKH, AOAH, ARL16, ARL6IP4, ASF1A, ATP1B3, ATRAID, AVL9, B4GALT1, BAK1, BDH2, BOP1, BRI3BP, C11orf21, CALR, CAMKK2, CARS1, CCAR2, CCDC137, CCDC138, CCDC88C, CCHCR1, CD151, CD52, CENPU, CENPW, CFD, CKB, CLNS1A, COA8, COG5, CORO1C, CTSW, DDT, DDX42, DDX59, DENND6B, DNAJC15, DPP7, DRC8, EIF2B2, ERAP2, ERN1, FADS1, FADS2, FAIM, FAM162A, FAM184B, FARSA, FES, FHL3, FIBP, FNBP4, FRAT2, FZD6, G3BP2, GATC, GCDH, GCHFR, GCK, GFPT1, GGNBP2, GIMAP4, GINS2, GNGT2, GPX7, GSTM3, GSTM4, H2AZ2, HLA-B, HLA-C, HLA-DQA2, HLA-DRB1, HNRNPUL1, HRH2, HSD17B12, IMP3, INTS8, IQCB1, ISCA2, JAZF1, KHK, KIAA0040, KLC1, KPNA4, KRTCAP3, LACC1, LAP3, LCLAT1, LIMD1, LIPA, LKAAEAR1, LRPPRC, LTBP3, MAN2C1, MANBA, MAPDA, MARCHF2, MARCHF5, MAST2, MCFD2, MDM4, MICAL1, MICB, MIX23, MORF4L1, MPHOSPH9, MRPL10, MRPL12, MRPL21, MRPL51, MRPS34, NBEAL2, NCF1, NDUFAF1, NDUFAF6, NDUFS3, NME1, NME6, NMI, NPRL3, NT5DC2, PABPC4, PARP1, PBRM1, PDS5B, PEAK1, PEPD, PEX6, PGPEP1, PLEKHA1, PMPCA, POLE4, PPIL3, PPIP5K2, PRELID3B, RAB27A, RAB29, RAC1, RAI1, RBL2, RBM43, RBM6, RBMS1, REEP3, RFT1, RGS14, RGS19, RHOD, RNASEH2C, RPL8, RPS6, SAAL1, SAT2, SAYSD1, SCRN2, SETD9, SLC35G2, SMC4, SNAPC4, SNRPD2, SNUPN, SNX16, SPATA20, SPCS1, SPNS1, SPRYD4, STK17B, STMN3, TAPBP, TGFB1, TMEM126A, TMEM204, TMEM258, TMEM45B, TMEM87B, TOMM7, TP53I13, TPM1, TPRA1, TRMT61B, TTC38, TUFM, UBA6, UBE2D3, UBE2E2, UBE2F, UBE2Z, USP44, VAMP5, VAMP8, VPS28, VWDE, WARS1, WASF2, YBEY, ZNF34, ZNF429, ZNF573, ZNF738, ZNHIT3
Column: 41467_2024_53621_MOESM4_ESM.xlsx-Data_S5-Unnamed_4; 41467_2024_53621_MOESM4_ESM.xlsx-Data_S11-Unnamed_2

Genes (208): ABHD6, ACYP1, ADAMTS7, AIF1, AK9, ANAPC13, ANKH, AOAH, ARL16, ARL6IP4, ASF1A, ATP1B3, ATRAID, AVL9, B4GALT1, BAK1, BDH2, BOP1, BRI3BP, C11orf21, CALR, CAMKK2, CARS1, CCAR2, CCDC137, CCDC138, CCDC88C, CCHCR1, CD151, CD52, CENPU, CENPW, CFD, CKB, CLNS1A, COA8, COG5, CORO1C, CTSW, DDT, DDX42, DDX59, DENND6B, DNAJC15, DPP7, DRC8, EIF2B2, ERAP2, ERN1, FADS1, FADS2, FAIM, FAM162A, FAM184B, FARSA, FES, FHL3, FIBP, FNBP4, FRAT2, FZD6, G3BP2, GATC, GCDH, GCHFR, GCK, GFPT1, GGNBP2, GIMAP4, GINS2, GNGT2, GPX7, GSTM3, GSTM4, H2AZ2, HLA-B, HLA-C, HLA-DQA2, HLA-DRB1, HNRNPUL1, HRH2, HSD17B12, IMP3, INTS8, IQCB1, ISCA2, JAZF1, KHK, KIAA0040, KLC1, KPNA4, KRTCAP3, LACC1, LAP3, LCLAT1, LIMD1, LIPA, LKAAEAR1, LOC124902694, LRPPRC, LTBP3, MAN2C1, MANBA, MAPDA, MARCHF2, MARCHF5, MAST2, MCFD2, MDM4, MICAL1, MICB, MIX23, MORF4L1, MPHOSPH9, MRPL10, MRPL12, MRPL21, MRPL51, MRPS34, NBEAL2, NCF1, NDUFAF1, NDUFAF6, NDUFS3, NME1, NME6, NMI, NPRL3, NT5DC2, PABPC4, PARP1, PBRM1, PDS5B, PEAK1, PEPD, PEX6, PGPEP1, PLEKHA1, PMPCA, POLE4, PPIL3, PPIP5K2, PRELID3B, RAB27A, RAB29, RAC1, RAI1, RBL2, RBM43, RBM6, RBMS1, REEP3, RFT1, RGS14, RGS19, RHOD, RNASEH2C, RPL8, RPS6, SAAL1, SAT2, SAYSD1, SCRN2, SETD9, SLC35G2, SMC4, SNAPC4, SNRPD2, SNUPN, SNX16, SPATA20, SPCS1, SPNS1, SPRYD4, STK17B, STMN3, TAPBP, TGFB1, TMEM126A, TMEM204, TMEM258, TMEM45B, TMEM87B, TOMM7, TP53I13, TPM1, TPRA1, TRMT61B, TTC38, TUFM, UBA6, UBE2D3, UBE2E2, UBE2F, UBE2Z, USP44, VAMP5, VAMP8, VPS28, VWDE, WARS1, WASF2, YBEY, ZNF34, ZNF429, ZNF573, ZNF738, ZNHIT3
Column: 41467_2024_53621_MOESM4_ESM.xlsx-Data_S5-Unnamed_5; 41467_2024_53621_MOESM4_ESM.xlsx-Data_S11-Unnamed_1

Genes (193): ABHD6, ACYP1, AIF1, AK9, ANAPC13, ANKH, AOAH, ARL16, ARL6IP4, ASF1A, ATP1B3, ATRAID, AVL9, B4GALT1, BAK1, BDH2, BRI3BP, C11orf21, CAMKK2, CARS1, CCAR2, CCDC137, CCDC138, CCDC88C, CCHCR1, CD151, CD52, CENPU, CENPW, CFD, CKB, CLNS1A, COG5, CORO1C, CTSW, DDT, DDX42, DDX59, DENND6B, DNAJC15, DPP7, DRC8, EIF2B2, ERAP2, ERN1, FADS1, FADS2, FAIM, FAM162A, FAM184B, FARSA, FES, FHL3, FIBP, FNBP4, FRAT2, FZD6, G3BP2, GATC, GCDH, GCHFR, GCK, GFPT1, GIMAP4, GINS2, GNGT2, GPX7, GSTM3, GSTM4, H2AZ2, HLA-B, HLA-C, HLA-DQA2, HLA-DRB1, HNRNPUL1, HSD17B12, IMP3, INTS8, IQCB1, ISCA2, JAZF1, KHK, KIAA0040, KLC1, KPNA4, KRTCAP3, LACC1, LAP3, LCLAT1, LIMD1, LIPA, LOC124902694, LRPPRC, LTBP3, MAN2C1, MANBA, MAPDA, MARCHF2, MARCHF5, MAST2, MCFD2, MDM4, MICAL1, MICB, MPHOSPH9, MRPL10, MRPL12, MRPL21, MRPL51, MRPS34, NBEAL2, NCF1, NDUFAF1, NDUFAF6, NME1, NME6, NMI, NPRL3, NT5DC2, PABPC4, PARP1, PBRM1, PDS5B, PEAK1, PEPD, PEX6, PGPEP1, PLEKHA1, PMPCA, POLE4, PPIL3, PPIP5K2, RAB27A, RAB29, RAC1, RAI1, RBL2, RBM43, RBM6, RBMS1, REEP3, RFT1, RGS14, RHOD, RNASEH2C, RPL8, RPS6, SAAL1, SAT2, SAYSD1, SCRN2, SETD9, SLC35G2, SMC4, SNAPC4, SNRPD2, SNUPN, SNX16, SPATA20, SPCS1, SPNS1, SPRYD4, STK17B, STMN3, TAPBP, TMEM204, TMEM258, TMEM45B, TMEM87B, TOMM7, TP53I13, TPM1, TPRA1, TRMT61B, TTC38, TUFM, UBA6, UBE2D3, UBE2E2, UBE2F, UBE2Z, USP44, VAMP5, VAMP8, VPS28, VWDE, WARS1, WASF2, YBEY, ZNF34, ZNF429, ZNF573, ZNF738
Column: 41467_2024_53621_MOESM4_ESM.xlsx-Data_S6-Unnamed_3

Genes (192): ABHD6, ACYP1, AIF1, AK9, ANAPC13, ANKH, AOAH, ARL16, ARL6IP4, ASF1A, ATP1B3, ATRAID, AVL9, B4GALT1, BAK1, BDH2, BRI3BP, C11orf21, CAMKK2, CARS1, CCAR2, CCDC137, CCDC138, CCDC88C, CCHCR1, CD151, CD52, CENPU, CENPW, CFD, CKB, CLNS1A, COG5, CORO1C, CTSW, DDT, DDX42, DDX59, DENND6B, DNAJC15, DPP7, DRC8, EIF2B2, ERAP2, ERN1, FADS1, FADS2, FAIM, FAM162A, FAM184B, FARSA, FES, FHL3, FIBP, FNBP4, FRAT2, FZD6, G3BP2, GATC, GCDH, GCHFR, GCK, GFPT1, GIMAP4, GINS2, GNGT2, GPX7, GSTM3, GSTM4, H2AZ2, HLA-B, HLA-C, HLA-DQA2, HLA-DRB1, HNRNPUL1, HSD17B12, IMP3, INTS8, IQCB1, ISCA2, JAZF1, KHK, KIAA0040, KLC1, KPNA4, KRTCAP3, LACC1, LAP3, LCLAT1, LIMD1, LIPA, LRPPRC, LTBP3, MAN2C1, MANBA, MAPDA, MARCHF2, MARCHF5, MAST2, MCFD2, MDM4, MICAL1, MICB, MPHOSPH9, MRPL10, MRPL12, MRPL21, MRPL51, MRPS34, NBEAL2, NCF1, NDUFAF1, NDUFAF6, NME1, NME6, NMI, NPRL3, NT5DC2, PABPC4, PARP1, PBRM1, PDS5B, PEAK1, PEPD, PEX6, PGPEP1, PLEKHA1, PMPCA, POLE4, PPIL3, PPIP5K2, RAB27A, RAB29, RAC1, RAI1, RBL2, RBM43, RBM6, RBMS1, REEP3, RFT1, RGS14, RHOD, RNASEH2C, RPL8, RPS6, SAAL1, SAT2, SAYSD1, SCRN2, SETD9, SLC35G2, SMC4, SNAPC4, SNRPD2, SNUPN, SNX16, SPATA20, SPCS1, SPNS1, SPRYD4, STK17B, STMN3, TAPBP, TMEM204, TMEM258, TMEM45B, TMEM87B, TOMM7, TP53I13, TPM1, TPRA1, TRMT61B, TTC38, TUFM, UBA6, UBE2D3, UBE2E2, UBE2F, UBE2Z, USP44, VAMP5, VAMP8, VPS28, VWDE, WARS1, WASF2, YBEY, ZNF34, ZNF429, ZNF573, ZNF738
Column: 41467_2024_53621_MOESM4_ESM.xlsx-Data_S6-Unnamed_4

Genes (184): ABHD6, ACYP1, ADAMTS7, AIF1, AK9, ANKH, AOAH, ARL16, ARL6IP4, ASF1A, ATP1B3, ATRAID, B4GALT1, BDH2, BOP1, C11orf21, CALR, CAMKK2, CARS1, CCAR2, CCDC137, CCDC138, CCHCR1, CD151, CD52, CENPU, CENPW, CFD, CKB, CLNS1A, COA8, COG5, CORO1C, CTSW, DDX42, DDX59, DENND6B, DNAJC15, DRC8, EIF2B2, ERAP2, ERN1, FADS1, FADS2, FAIM, FAM162A, FAM184B, FARSA, FES, FHL3, FIBP, FNBP4, FRAT2, FZD6, G3BP2, GATC, GCDH, GCK, GFPT1, GGNBP2, GIMAP4, GINS2, GNGT2, GPX7, GSTM3, GSTM4, H2AZ2, HLA-B, HLA-C, HLA-DQA2, HLA-DRB1, HNRNPUL1, HRH2, HSD17B12, IMP3, INTS8, IQCB1, ISCA2, JAZF1, KHK, KIAA0040, KLC1, KPNA4, KRTCAP3, LACC1, LAP3, LCLAT1, LIMD1, LIPA, LKAAEAR1, LOC124902694, LRPPRC, LTBP3, MAN2C1, MANBA, MAPDA, MARCHF2, MARCHF5, MAST2, MCFD2, MDM4, MICAL1, MICB, MIX23, MORF4L1, MRPL10, MRPL12, MRPL21, MRPL51, MRPS34, NBEAL2, NDUFAF1, NDUFAF6, NDUFS3, NME6, NMI, NPRL3, NT5DC2, PABPC4, PARP1, PBRM1, PDS5B, PEAK1, PEPD, PGPEP1, PLEKHA1, PMPCA, POLE4, PPIP5K2, PRELID3B, RAB27A, RAB29, RAC1, RBL2, RBM43, RBM6, RBMS1, REEP3, RFT1, RGS14, RGS19, RNASEH2C, RPL8, SAAL1, SAYSD1, SCRN2, SETD9, SLC35G2, SMC4, SNAPC4, SNRPD2, SPATA20, SPCS1, SPNS1, STK17B, STMN3, TAPBP, TGFB1, TMEM126A, TMEM258, TMEM45B, TMEM87B, TOMM7, TPM1, TPRA1, TTC38, TUFM, UBA6, UBE2D3, UBE2E2, UBE2F, UBE2Z, USP44, VAMP5, VAMP8, VPS28, VWDE, WARS1, WASF2, YBEY, ZNF34, ZNF429, ZNF738, ZNHIT3
Column: 41467_2024_53621_MOESM4_ESM.xlsx-Data_S8-Unnamed_2

Genes (183): ABHD6, ACYP1, ADAMTS7, AIF1, AK9, ANKH, AOAH, ARL16, ARL6IP4, ASF1A, ATP1B3, ATRAID, B4GALT1, BDH2, BOP1, C11orf21, CALR, CAMKK2, CARS1, CCAR2, CCDC137, CCDC138, CCHCR1, CD151, CD52, CENPU, CENPW, CFD, CKB, CLNS1A, COA8, COG5, CORO1C, CTSW, DDX42, DDX59, DENND6B, DNAJC15, DRC8, EIF2B2, ERAP2, ERN1, FADS1, FADS2, FAIM, FAM162A, FAM184B, FARSA, FES, FHL3, FIBP, FNBP4, FRAT2, FZD6, G3BP2, GATC, GCDH, GCK, GFPT1, GGNBP2, GIMAP4, GINS2, GNGT2, GPX7, GSTM3, GSTM4, H2AZ2, HLA-B, HLA-C, HLA-DQA2, HLA-DRB1, HNRNPUL1, HRH2, HSD17B12, IMP3, INTS8, IQCB1, ISCA2, JAZF1, KHK, KIAA0040, KLC1, KPNA4, KRTCAP3, LACC1, LAP3, LCLAT1, LIMD1, LIPA, LKAAEAR1, LRPPRC, LTBP3, MAN2C1, MANBA, MAPDA, MARCHF2, MARCHF5, MAST2, MCFD2, MDM4, MICAL1, MICB, MIX23, MORF4L1, MRPL10, MRPL12, MRPL21, MRPL51, MRPS34, NBEAL2, NDUFAF1, NDUFAF6, NDUFS3, NME6, NMI, NPRL3, NT5DC2, PABPC4, PARP1, PBRM1, PDS5B, PEAK1, PEPD, PGPEP1, PLEKHA1, PMPCA, POLE4, PPIP5K2, PRELID3B, RAB27A, RAB29, RAC1, RBL2, RBM43, RBM6, RBMS1, REEP3, RFT1, RGS14, RGS19, RNASEH2C, RPL8, SAAL1, SAYSD1, SCRN2, SETD9, SLC35G2, SMC4, SNAPC4, SNRPD2, SPATA20, SPCS1, SPNS1, STK17B, STMN3, TAPBP, TGFB1, TMEM126A, TMEM258, TMEM45B, TMEM87B, TOMM7, TPM1, TPRA1, TTC38, TUFM, UBA6, UBE2D3, UBE2E2, UBE2F, UBE2Z, USP44, VAMP5, VAMP8, VPS28, VWDE, WARS1, WASF2, YBEY, ZNF34, ZNF429, ZNF738, ZNHIT3
Column: 41467_2024_53621_MOESM4_ESM.xlsx-Data_S8-Unnamed_3

Genes (294): ABHD6, ACADVL, ACTMAP, ACTR2, ACYP1, ADAM15, ADAM19, AIF1, AIMP1, AKIRIN1, ALDH16A1, ANAPC13, ANKDD1A, ANXA11, AOAH, APIP, ARL17B, ASNSD1, ASRGL1, ATAD3B, ATM, ATP23, AVL9, B4GALT7, BACC1, BAK1, BANF1, BORCS7, BRI3BP, C10orf95, C17orf75, CALR, CCDC122, CCDC134, CCDC174, CCDC74A, CCDC88C, CCNA2, CCZ1B, CD151, CD3E, CENPP, CENPU, CENPW, CFD, CHCHD2, CIAO1, CISD2, CLN3, CLNS1A, COA1, COA8, COG5, CORO1C, COX6B1, CPNE1, CRYBB2, DAD1, DARS1, DCTN5, DCXR, DDT, DDX17, DDX51, DDX59, DHRS4, DHRS4L2, DIXDC1, DPP7, DRC8, DTD2, DUS3L, EAF1, EEA1, EEF1AKMT3, EIF2A, EIF2B2, EIF5A, ELP5, EMB, ENDOG, ENO1, ERAP2, ERN1, ETV7, EXOC3, EYA3, F5, FADS1, FAM117B, FAM153A, FAM184B, FARSB, FHL3, FLYWCH2, FNBP4, GATD3, GCHFR, GFPT1, GGT1, GINS2, GNG5, GRPEL1, GSTM3, GSTM4, GTF3C3, HACD3, HBS1L, HDDC3, HDGFL3, HEATR6, HLA-C, HLA-DQA2, HLA-DQB1, HLA-DRB1, HRH2, HROB, HSD17B12, HSD17B7, IMMP2L, IMMT, IMP3, IRF5, JAZF1, KAT8, KCTD11, KHK, KIAA0040, KPNA4, KRTCAP3, KYAT3, LIN52, LINC02210-CRHR1, LRRC14, LRRC23, LRRC8C, LTA4H, LYPD3, MACF1, MARCHF2, MARCHF5, MDM4, MED16, MED8, METTL27, MMP24OS, MPHOSPH9, MRI1, MRPL21, MRPL28, MRPL48, MT2A, MT3, MYH11, MZT2A, NAE1, NCF1, NDUFAF8, NME1, NME4, NME6, NMI, NMRK1, NPDC1, NSA2, NT5C3B, NT5DC2, NUDT18, NUTF2, ORAI2, OSTF1, OXLD1, PABPC4, PASK, PCCB, PCM1, PDHB, PDS5B, PEAK1, PEX6, PFDN1, PFN2, PHF5A, PHLDB3, PIDD1, PIGP, PIGT, PIK3IP1, PLAC8, PLEC, PLEKHA1, POGLUT3, PPA1, PPAT, PPIL3, PPM1M, PPP1CB, PRELID1, PRH1, PRPSAP2, PRR11, PTBP2, PTPN4, PUS1, PWP2, PYROXD1, RAB2A, RAC1, RAI1, RBL2, RBM6, REEP3, REX1BD, RHOD, RHOF, RNASEH2C, RNF175, RPL8, RPLP0, RPS26, RPS6, RSL24D1, SAT2, SAYSD1, SCIMP, SDSL, SESTD1, SETD9, SFI1, SKAP2, SLC18B1, SLC25A39, SLC38A1, SMIM19, SNRPD2, SNU13, SNUPN, SNX16, SPATA20, SPRYD4, SPSB2, SRP19, SRP72, ST13, ST6GALNAC1, STARD5, STMN3, SULF2, SUPT3H, SYNGR1, TACC3, TAPBP, TBCD, TESPA1, TGFB1, THEM4, TM9SF4, TMEM106B, TMEM120B, TMEM121, TMEM177, TMEM204, TMEM45A, TMEM50A, TMEM9B, TOGARAM2, TOMM7, TP53I13, TRMT61B, TSFM, TSTD1, TUFM, UBA6, UBE2E2, UBE2L3, UBE2Z, ULK4, UPF3A, UQCRH, VAMP1, VAMP5, VAMP8, WARS1, XBP1, XRRA1, ZFP82, ZNF257, ZNF573, ZNF587, ZNF589, ZNF738, ZNF773, ZNF793, ZNHIT3
Column: 41467_2024_53621_MOESM4_ESM.xlsx-Data_S10-Unnamed_1; 41467_2024_53621_MOESM4_ESM.xlsx-Data_S10-Unnamed_3

Genes (75): AIF1, ANKH, AOAH, ARL16, ARL6IP4, ASF1A, ATRAID, AVL9, CALR, CCDC137, CCDC88C, CD52, CLNS1A, COG5, CTSW, DDX42, DENND6B, ERN1, FAM162A, FNBP4, FRAT2, G3BP2, GCHFR, GGNBP2, GIMAP4, H2AZ2, HLA-DQA2, HLA-DRB1, HRH2, HSD17B12, IMP3, IQCB1, ISCA2, KPNA4, LRPPRC, LTBP3, MANBA, MCFD2, MDM4, MICAL1, MRPL12, NCF1, NMI, NPRL3, PABPC4, PDHB, PLEKHA1, PMPCA, POLE4, PPIP5K2, RAC1, RBL2, RBM43, RBM6, RBMS1, REEP3, RGS14, RNASEH2C, RPL8, SAYSD1, SCRN2, SMC4, SNRPD2, SPNS1, STK17B, STMN3, TAPBP, TMEM258, TOMM7, TUFM, UBA6, UBE2D3, VPS28, YBEY, ZNHIT3
Column: 41467_2024_53621_MOESM4_ESM.xlsx-Data_S14-Supplementry_Data_14_Differential_gene_expression_analysis_results_summary

Genes (84): ARL6IP4, ATRAID, BAK1, CARS1, CCDC88C, CCHCR1, CLNS1A, CORO1C, DDX59, DENND6B, ERN1, FAIM, FARSA, FES, FIBP, FNBP4, FRAT2, FZD6, G3BP2, GCDH, GCK, GINS2, GNGT2, HLA-B, HLA-DQA2, HNRNPUL1, IMP3, INTS8, ISCA2, KPNA4, KRTCAP3, LAP3, LIMD1, LTBP3, MAN2C1, MAST2, MCFD2, MPHOSPH9, MRPL12, MRPS34, NBEAL2, NCF1, NDUFAF6, NME6, NMI, PABPC4, PARP1, PEAK1, PLEKHA1, PMPCA, RAB29, RBM43, RBM6, RBMS1, REEP3, RFT1, RHOD, RNASEH2C, RPL8, RPS6, SCRN2, SETD9, SLC35G2, SMC4, SNRPD2, SNUPN, SPCS1, SPNS1, SPRYD4, STK17B, STMN3, TMEM258, TOMM7, TP53I13, TRMT61B, TTC38, UBE2E2, UBE2Z, VAMP5, VAMP8, VPS28, WARS1, ZNF34, ZNF573
Column: 41467_2024_53621_MOESM4_ESM.xlsx-Data_S16-Supplementary_Data_16_The_MR_analysis_and_colocalization_analyses_results_for_non-dynamic_Mendelian_randomization_analysis_using_eQTLGen_data

Genes (47): ASF1A, BOP1, CALR, CARS1, CENPU, DDX59, ERAP2, FADS1, FADS2, GINS2, H2AZ2, HLA-B, HLA-C, HLA-DQA2, HLA-DRB1, IMP3, LAP3, LRPPRC, MAN2C1, MIX23, MORF4L1, MRPL10, MRPL12, MRPL21, MRPL51, MRPS34, NDUFAF1, NDUFAF6, NDUFS3, PABPC4, PARP1, PMPCA, POLE4, RAC1, RPL8, SMC4, SNRPD2, TAPBP, TMEM258, TUFM, UBA6, UBE2D3, UBE2E2, UBE2F, UBE2Z, VAMP8, WARS1
Column: 41467_2024_53621_MOESM4_ESM.xlsx-Data_S19-Unnamed_1

Genes (205): ABHD6, ACYP1, ADAMTS7, AIF1, AK9, ANAPC13, ANKH, AOAH, ARL16, ARL6IP4, ASF1A, ATP1B3, ATRAID, AVL9, B4GALT1, BAK1, BDH2, BRI3BP, C11orf21, CALR, CAMKK2, CARS1, CCAR2, CCDC137, CCDC138, CCDC88C, CCHCR1, CD151, CD52, CENPU, CENPW, CFD, CKB, CLNS1A, COA8, COG5, CORO1C, CTSW, DDT, DDX42, DDX59, DENND6B, DNAJC15, DPP7, DRC8, EIF2B2, ERAP2, ERN1, FADS1, FADS2, FAIM, FAM162A, FAM184B, FARSA, FES, FHL3, FIBP, FNBP4, FRAT2, FZD6, G3BP2, GATC, GCDH, GCHFR, GCK, GFPT1, GIMAP4, GINS2, GNGT2, GPX7, GSTM3, GSTM4, H2AZ2, HLA-B, HLA-C, HLA-DQA2, HLA-DRB1, HNRNPUL1, HRH2, HSD17B12, IMP3, INTS8, IQCB1, ISCA2, JAZF1, KHK, KIAA0040, KLC1, KPNA4, KRTCAP3, LACC1, LAP3, LCLAT1, LIMD1, LIPA, LKAAEAR1, LOC124902694, LRPPRC, LTBP3, MAN2C1, MANBA, MAPDA, MARCHF2, MARCHF5, MAST2, MCFD2, MDM4, MICAL1, MICB, MIX23, MORF4L1, MPHOSPH9, MRPL10, MRPL12, MRPL21, MRPL51, MRPS34, NBEAL2, NCF1, NDUFAF1, NDUFAF6, NDUFS3, NME1, NME6, NMI, NPRL3, NT5DC2, PABPC4, PARP1, PBRM1, PDS5B, PEAK1, PEPD, PEX6, PGPEP1, PLEKHA1, PMPCA, POLE4, PPIL3, PPIP5K2, PRELID3B, RAB27A, RAB29, RAC1, RAI1, RBL2, RBM43, RBM6, RBMS1, REEP3, RFT1, RGS14, RGS19, RHOD, RNASEH2C, RPL8, RPS6, SAAL1, SAT2, SAYSD1, SCRN2, SETD9, SLC35G2, SMC4, SNAPC4, SNRPD2, SNUPN, SNX16, SPATA20, SPCS1, SPNS1, SPRYD4, STK17B, STMN3, TAPBP, TGFB1, TMEM126A, TMEM204, TMEM258, TMEM45B, TMEM87B, TOMM7, TP53I13, TPM1, TPRA1, TRMT61B, TTC38, TUFM, UBA6, UBE2D3, UBE2E2, UBE2F, UBE2Z, USP44, VAMP5, VAMP8, VPS28, VWDE, WARS1, WASF2, YBEY, ZNF34, ZNF429, ZNF573, ZNF738
Column: 41467_2024_53621_MOESM4_ESM.xlsx-Data_S21-Supplementry_Data_21_Comparison_of_data_from_the_DICE_and_OneK1K_with_our_data

Genes (173): ACYP1, AIF1, AK9, ANAPC13, ANKH, AOAH, ARL16, ARL6IP4, ASF1A, ATP1B3, AVL9, B4GALT1, BAK1, BDH2, BRI3BP, C11orf21, CALR, CAMKK2, CARS1, CCDC137, CCDC88C, CCHCR1, CD151, CD52, CENPU, CENPW, CFD, CKB, CLNS1A, COA8, COG5, CORO1C, CTSW, DDT, DDX42, DDX59, DENND6B, DNAJC15, DPP7, EIF2B2, ERAP2, ERN1, FADS1, FADS2, FAIM, FAM184B, FES, FHL3, FIBP, FNBP4, FRAT2, FZD6, G3BP2, GATC, GCHFR, GCK, GFPT1, GIMAP4, GINS2, GNGT2, GPX7, GSTM3, GSTM4, H2AZ2, HLA-B, HLA-C, HLA-DQA2, HLA-DRB1, HNRNPUL1, HRH2, HSD17B12, IMP3, IQCB1, ISCA2, JAZF1, KHK, KIAA0040, KLC1, KPNA4, KRTCAP3, LACC1, LAP3, LCLAT1, LIMD1, LIPA, LKAAEAR1, LOC124902694, LRPPRC, LTBP3, MAN2C1, MANBA, MAPDA, MARCHF2, MCFD2, MDM4, MICAL1, MICB, MIX23, MORF4L1, MPHOSPH9, MRPL10, MRPL21, MRPL51, MRPS34, NBEAL2, NCF1, NDUFAF1, NME1, NME6, NMI, NPRL3, PABPC4, PARP1, PDS5B, PEPD, PEX6, PGPEP1, PLEKHA1, PMPCA, POLE4, PPIL3, RAB29, RAC1, RBL2, RBM43, RBM6, RBMS1, REEP3, RFT1, RGS14, RGS19, RNASEH2C, RPL8, RPS6, SAAL1, SAT2, SAYSD1, SCRN2, SETD9, SNRPD2, SNX16, SPATA20, SPCS1, SPNS1, SPRYD4, STMN3, TAPBP, TGFB1, TMEM126A, TMEM204, TMEM258, TMEM45B, TMEM87B, TOMM7, TPM1, TPRA1, TRMT61B, TTC38, TUFM, UBA6, UBE2D3, UBE2E2, UBE2F, USP44, VAMP5, VAMP8, VPS28, VWDE, WARS1, WASF2, YBEY, ZNF429, ZNF738
Column: 41467_2024_53621_MOESM4_ESM.xlsx-Data_S21-Unnamed_19

Genes (171): ACYP1, AIF1, AK9, ANAPC13, ANKH, AOAH, ARL16, ARL6IP4, ASF1A, ATP1B3, AVL9, B4GALT1, BAK1, BDH2, BRI3BP, C11orf21, CALR, CAMKK2, CARS1, CCDC137, CCDC88C, CCHCR1, CD151, CD52, CENPU, CENPW, CFD, CKB, CLNS1A, COA8, COG5, CORO1C, CTSW, DDT, DDX42, DDX59, DENND6B, DNAJC15, DPP7, EIF2B2, ERAP2, ERN1, FADS1, FADS2, FAIM, FAM184B, FES, FHL3, FIBP, FNBP4, FRAT2, FZD6, G3BP2, GATC, GCHFR, GCK, GFPT1, GIMAP4, GINS2, GNGT2, GPX7, GSTM3, GSTM4, H2AZ2, HLA-B, HLA-C, HLA-DQA2, HLA-DRB1, HNRNPUL1, HRH2, HSD17B12, IMP3, IQCB1, ISCA2, JAZF1, KHK, KIAA0040, KLC1, KPNA4, KRTCAP3, LACC1, LAP3, LCLAT1, LIMD1, LIPA, LKAAEAR1, LRPPRC, LTBP3, MAN2C1, MANBA, MAPDA, MCFD2, MDM4, MICAL1, MICB, MIX23, MORF4L1, MPHOSPH9, MRPL10, MRPL21, MRPL51, MRPS34, NBEAL2, NCF1, NDUFAF1, NME1, NME6, NMI, NPRL3, PABPC4, PARP1, PDS5B, PEPD, PEX6, PGPEP1, PLEKHA1, PMPCA, POLE4, PPIL3, RAB29, RAC1, RBL2, RBM43, RBM6, RBMS1, REEP3, RFT1, RGS14, RGS19, RNASEH2C, RPL8, RPS6, SAAL1, SAT2, SAYSD1, SCRN2, SETD9, SNRPD2, SNX16, SPATA20, SPCS1, SPNS1, SPRYD4, STMN3, TAPBP, TGFB1, TMEM126A, TMEM204, TMEM258, TMEM45B, TMEM87B, TOMM7, TPM1, TPRA1, TRMT61B, TTC38, TUFM, UBA6, UBE2D3, UBE2E2, UBE2F, USP44, VAMP5, VAMP8, VPS28, VWDE, WARS1, WASF2, YBEY, ZNF429, ZNF738
Column: 41467_2024_53621_MOESM4_ESM.xlsx-Data_S21-Unnamed_20

Paper: PMC11519452 (part 2 of 2)
